Paper: PMC10926146 (part 7 of 8)
Gene lists read by software from the paper's tables and supplementary files (Rummagene). Names were converted to human gene symbols, whatever the organism studied; row order is not kept.

Column: mmc5.xlsx-Mesenchymal-Unnamed_1
Genes (158): ACTN1, ADAM22, ADAP1, ADD1, AMPH, ANK1, AP3D1, ARHGEF7, ARID1B, ATM, ATP13A2, ATRX, BARD1, BAZ2A, BRCA1, BTK, CCDC22, CD37, CD99L2, CELF4, CHD8, CHGB, CLIC5, CLIP1, CNN2, CNTN1, COBL, COL11A1, COL1A1, CPT1A, CSF2RB, CTBP2, CTTN, DAB2IP, DDX17, DDX60, DHX30, DICER1, DLG4, DOCK2, DOCK8, DSTYK, EGFR, EIF3L, ENO3, EP400, EPB41L3, EPC1, EPHB1, ERCC1, ESR1, FBLIM1, FGFR3, FLI1, FLNA, FLNB, FN1, FXR2, GLS, GRB10, GRIA2, HCK, HERC1, HERC2, HSPG2, HUWE1, ICAM1, IFI16, ITGA4, ITGB4, JAG1, KDM2B, KIAA1549, KIF1A, KIT, KLHL13, KRAS, LAS1L, LRIG1, LRP8, LSM14B, LZTR1, MAG, MAST1, MATR3, MBD1, MCM2, MDC1, MECOM, MPDZ, MTA3, MYOM1, MYOM2, NCAPH2, NFX1, NOL9, NOP56, NPRL2, NRXN1, OBSCN, OGT, OTUD5, PASK, PHF20, PHF8, PHLDB2, PHRF1, PIAS1, PIK3C2B, PIK3CA, PLD2, PLEC, POLRMT, PPFIA2, PPP2R1B, PREX1, PRMT2IP, PRR12, PTEN, PTK2B, PTPN6, PTPRB, PUM1, RAB11FIP2, RAI1, RGPD3, RGS4, RIN3, RPS6KA5, SEC16A, SEZ6L2, SIRT5, SKAP2, SMAD3, SMARCA4, SNAP25, SOX6, SPTBN1, STAMBPL1, SVEP1, SYNE1, SYTL4, TDP2, TEK, TES, TP53, TPRN, TRPC1, TRPC3, TRPC4, TRPS1, TYRO3, UBE4B, UBR4, USP11, USP42, USP45, ZNF496

Column: mmc5.xlsx-Proneural-Network_of_DEDGs_in_proneural_subtype_of_GBM
Genes (118): ABL2, ACIN1, AKAP9, APBB1, ATM, ATXN2, ATXN7, BIN1, BPTF, CACNA1A, CACNA1C, CACNB3, CASP1, CBFA2T2, CCDC120, CCNE2, CDKN1A, CEP170, CHD7, CHEK1, CHEK2, CHM, CPSF6, CRTC2, DAB2IP, DAPK1, DMD, DST, DYNC1I1, ECE2, EGFR, EP400, FLNA, FOXO1, GIGYF2, GREB1, GTF3C1, HCK, HERC1, HLA-DMB, HSPG2, HUWE1, IL15RA, ISLR, ITSN1, ITSN2, JAG1, JAK3, JMY, KDM5C, KDM6A, KIT, KPNA2, LIMK2, LRRK1, MAP4K2, MDM4, MUTYH, MYO18A, NCKAP5, NDRG1, NEDD1, NELL2, NPAS3, PC, PCCA, PCDH7, PDE4DIP, PDGFRA, PDGFRB, PEG3, PFKM, PIK3CA, PLCG2, PLEC, PLEKHG1, PLXNB3, PTEN, PTPRB, RABGEF1, RBBP6, RNF111, RPN2, RUFY2, SF1, SGK1, SGSH, SKP2, SMG1, SNTB1, SRPK1, SRPK3, SRRM1, STXBP1, SURF4, TAF1, TAL1, TBC1D8, TEAD1, THOC2, TNK2, TP53, TRAF2, TRIM13, TRIM33, TRPS1, TRRAP, TTN, TUBA4A, UBR4, VARS2, VAV2, WDR90, WIPF1, WNK2, ZNF233, ZNF544, ZNF646

Column: mmc5.xlsx-Proneural-Unnamed_1
Genes (112): ABL2, ACIN1, AHNAK, AKAP9, APBB1, ARMC8, ATM, ATRX, ATXN7, BIN1, BIN2, BLTP3A, BRCA2, BTBD3, CACNA1A, CACNA1C, CBFA2T2, CDKN1A, CEP170, CEP350, CHD8, CITED1, CPSF6, DAB2IP, DIS3, DNAJC4, DSP, DST, EGFR, EP400, FBXO31, FLNB, FOXJ2, FUS, GOLGA3, HCK, HUWE1, ITGB4, ITSN2, JAG1, JAK3, KIF15, KIT, KPNA2, LLGL2, LMO7, LRRK1, LTBP1, MACF1, MAP2K3, MON1B, MYBBP1A, MYCBP2, MYH11, MYO18A, MYO1B, NAAA, NCOA1, NDRG1, NEDD1, NEDD4L, NOTCH3, NSUN5, OBSCN, PDE4DIP, PDGFRA, PDGFRB, PIK3CA, PLEC, PPFIBP1, PPL, PTEN, PTPRB, RB1CC1, RBBP6, RILP, SBF1, SF1, SGK1, SH2D3C, SKP2, SLC12A2, SMARCD2, SNTB1, SOX4, SPTBN1, SRPK1, SRRM1, SUPT6H, TAF1, TAL1, TEAD1, THOC2, TNK2, TP53, TPD52, TRAF2, TRIP10, TRPS1, TSC2, TTN, TUBA4A, TYK2, UBR4, UPF1, UTRN, VAV2, VWF, WDR1, WIPF1, ZC3H11A, ZNF638

Column: mmc6.xlsx-Astrocytoma-List_of_disease_module_genes_in_astrocytoma_of_LGG
Genes (407): ABCA4, ABCC10, ABCC4, ABCC9, ABL2, ACAD8, ACOT11, ACSS1, ADAM22, ADAM23, AGL, AHNAK, AKAP9, ALDH4A1, ANK1, ANK3, ANKHD1, ANKRD28, ANKRD36, ANKRD44, ANKS1A, ANTXR1, ANXA1, APBB2, ARHGEF10L, ARHGEF11, ARHGEF16, ARHGEF2, ARHGEF9, ARID1B, ASNS, ASPHD2, ATCAY, ATF7IP, ATP2B3, ATRX, AVL9, BCAS1, BCL9L, BCORL1, BFSP1, BICD2, BIN1, BIRC6, BLTP1, BMP1, BNIP2, C1QTNF1, CACNA1A, CACNA1D, CACNA1E, CACNA1H, CACNA1I, CADPS2, CAMSAP1, CCDC136, CCDC88B, CCDC88C, CCNF, CCNG2, CCNJL, CDC14A, CDC14B, CDC42BPA, CDH23, CDH24, CDHR1, CDK11B, CEP170, CEP97, CHD2, CHEK2, CHST15, CIT, CLIP1, CNKSR2, COBL, COL4A1, COL4A5, COL4A6, CRB2, CRTC1, CTNNA3, CXXC4, CYTH1, DAPK1, DCAF8, DCHS2, DDR2, DDX31, DDX5, DEPDC5, DGKH, DHX16, DIP2A, DLG4, DNAH1, DNAH10, DNAJC7, DNMT3A, DNMT3B, DOCK8, DPP10, EGFR, EHMT1, EIF1AX, ELAVL2, ELF3, ELMOD3, ELP2, EML2, EPB41L3, EPHA10, EPHA3, EPS15L1, ERC2, F8, FAM120C, FAM135B, FAM78A, FARP1, FAT1, FAT3, FAT4, FBXL18, FBXW7, FGD3, FGFR4, FLNB, FLT4, FLYWCH1, FUBP1, GABRB2, GIGYF1, GLIS3, GOLGA3, GPBP1, GPRC5C, GRIN2C, GSDMB, HCK, HECW1, HEPH, HERC2, HLA-A, HLA-C, HLA-DOA, HNRNPH1, HRH3, IDH1, IER3, IFI16, IFRD2, IL16, INCENP, INF2, INPP5F, INPP5J, IRAG1, ITGA3, ITGB4, ITGB8, ITPR2, JAG1, JAKMIP1, JAM2, JMJD6, KALRN, KDM2B, KDM4C, KDM6A, KIF13B, KIF1A, KIF24, KIF26B, KIF3A, KIF7, KLHL13, KSR2, LAT, LIFR, LLGL2, LMF2, LONRF3, LRRCC1, LSM14B, LTA4H, LTBP1, MAML3, MAP3K13, MAP7D2, MAPK9, MAPKAPK5, MAPRE2, MAST1, MAST3, MAX, MCF2, MCM9, MDC1, MED23, MGRN1, MICAL3, MKNK2, MLLT3, MPP7, MPZ, MSR1, MTCP1, MUC1, MYCBP2, MYH11, MYH14, MYO10, MYO16, MYO18A, MYO5A, MYO7B, MYOF, MYT1, NBEAL2, NCAN, NCOA6, NCOR1, NDE1, NEB, NEDD4L, NFATC1, NFATC4, NFX1, NKRF, NLRP1, NOP14, NOTCH1, NPAS3, NR3C2, OAZ3, OBSCN, OBSL1, ODAD1, OGT, OPCML, OTOF, OTUD4, PADI2, PAPPA2, PARG, PCDH19, PCDH7, PCDHA4, PCDHA6, PCLO, PCMTD1, PDE1A, PDIA6, PDK3, PEG3, PELP1, PFKFB3, PI4KA, PIK3CA, PIK3R1, PITPNM2, PLAC9, PLAG1, PLB1, PLBD2, PLCB2, PLCG2, PLCH1, PLEKHA8, PLOD1, PLXNB3, PNMA3, PNPLA7, POLD1, POLE, POU2F1, PPIL2, PPIP5K2, PPP2R2C, PRCP, PREX1, PROM1, PRR12, PSD, PSD3, PSMC6, PTPRB, PTPRD, PTPRU, PTPRZ1, PURG, RAB15, RBM33, RBPJ, RENBP, REV3L, RGMA, RGPD3, RIMS2, RNF150, RNF8, RNGTT, ROCK2, RPS6KA1, RREB1, RTEL1, RUNX2, RUNX3, RUSF1, RYR2, SANBR, SBF1, SCIN, SCN1A, SCN2A, SCRN1, SDK2, SEC16A, SEL1L3, SELPLG, SENP2, SESN3, SETD2, SEZ6L2, SGCD, SGIP1, SH2D3C, SH3BP2, SHFL, SIPA1L2, SIRPA, SKP2, SLC16A5, SMC6, SMTN, SNED1, SNX7, SP100, SPAG8, SPEF2, SPEN, SPHKAP, SPMIP6, SPTAN1, SPTB, SPTBN2, SPTBN4, SRGAP1, SRRM1, ST6GAL2, STXBP2, SYNE1, SYTL4, TAGLN2, TBC1D9, TEAD1, TET2, TIAM2, TNRC18, TNXB, TP53, TP53BP1, TPM2, TRANK1, TRIM7, TRPC3, TSC2, TSHZ1, TTC12, TTC17, TTLL3, TTN, TULP4, TYRO3, UBR3, UNC13A, UNC13B, UPF3A, USH2A, USP15, USP16, USP20, UTRN, VAV1, VPS13C, VPS8, WASF3, WDR24, WDR27, ZDBF2, ZDHHC11, ZFAND2B, ZFYVE19, ZIC4, ZNF276, ZNF30, ZNF41, ZNF618, ZNF638, ZNF706, ZNF717, ZNF827, ZNF875, ZNF91, ZSCAN18

Column: mmc6.xlsx-Astrocytoma-Unnamed_1
Genes (200): AAK1, ABL1, ABLIM1, ACTA1, ACTB, ACTC1, ACTG1, ACTN1, ACTN4, ACTR2, ACTR3, ACTR3B, ADD1, AFAP1, AFDN, ALK, ANLN, ANXA2, AP1B1, AP2A1, AP2A2, AP2B1, AP2M1, AR, ARHGAP11A, ARHGAP21, ARHGEF17, ARPC1A, ARPC1B, ARPC2, ARPC3, ARPC4, ARPC5, ARPC5L, ARRB1, ARRB2, BASP1, BMP2K, C1orf216, CALD1, CALM1, CALM2, CALM3, CAPZA1, CAPZA2, CAPZB, CBL, CCDC8, CCP110, CDC42, CDK2, CEP162, CFL1, CFL2, CGN, CLINT1, CLTA, CLTB, CLTC, CORO1B, CORO1C, CORO2A, CPM, CRK, CTTN, CUL7, CYBRD1, DAB2, DAPK3, DBN1, DDX3X, DISC1, DLL1, DNAJB5, DST, ENO3, EPN1, EPS15, ESR1, ESR2, EXOC4, FASN, FBXO25, FCHO2, FLII, FLNA, FN1, GAK, GRB2, GSN, GTSE1, IQGAP1, ITGA4, ITPR3, ITPRID2, JAG2, LGI1, LIMA1, LIMCH1, LMNA, LMO7, LRCH3, LRRFIP2, LRRK2, LUZP1, MAML1, MAML2, MAP3K3, MAPRE1, MIDEAS, MPRIP, MYH10, MYH9, MYL12A, MYL6, MYL6B, MYLK, MYO1B, MYO1C, MYO1E, MYO5B, MYO5C, MYO6, MYOM1, NEURL4, NEXN, NIPBL, NOTCH2, NOTCH3, NTRK1, NUCLEOLIN, NUMA1, NUMB, PAN2, PDLIM7, PHB1, PHKB, PICALM, PIK3C2A, PLEC, PLEKHA5, PLEKHG1, PLEKHG3, PPP1CA, PPP1CB, PPP1CC, PPP1R12A, PPP1R9B, PPP2R5B, PRKDC, RAI14, RBM14, RIPK3, RND3, RNF20, RPA1, RPA2, RPA3, RPL19, RPL7, RPLP0, SHC1, SIPA1, SIPA1L3, SIRT7, SMARCA5, SMC3, SNAPIN, SNTA1, SORBS2, SP1, SPECC1, SPTBN1, SRC, SSH2, STON2, SUN2, SVIL, SYNPO, TJP1, TMOD1, TMOD3, TNK2, TPM1, TPM3, TPM4, TPRN, TSPOAP1, TWF1, TWF2, VCAM1, WAS, WDR1, XRCC5, XRCC6, YWHAB, YWHAE, YWHAQ, YWHAZ, ZNF503

Column: mmc6.xlsx-oligoastrocytoma-List_of_disease_module_genes_in_oligoastrocytoma_of_LGG
Genes (286): ABI3BP, ACOT9, ADAMTS2, ADD2, AGAP5, AKAP13, AKAP9, AMOT, ANAPC7, ANKAR, ARHGAP32, ARID1B, ARPP21, ASPHD2, ASPNAT, ASPSCR1, ATE1, ATP2B3, ATRX, ATXN2L, AURKC, AXL, BACH2, BARD1, BLTP1, BMERB1, BRSK2, BTN2A1, C11orf68, C6orf136, CACNA1G, CACNA1H, CADM2, CAMTA2, CAND2, CARD16, CCDC149, CCDC40, CCDC88C, CD163, CEP135, CEP78, CERKL, CHD5, CHEK2, CHN2, CIC, CNKSR2, CNOT6L, CNTFR, CNTN4, COBL, COL3A1, COL4A5, CPLANE1, CSNK1G1, CTTN, CXCR4, DCAF6, DDX5, DIAPH2, DLG1, DNAH1, DNAH10, DNAJC7, DOCK8, DPP10, EGFR, EHMT2, ELN, EP400, EPHA4, ETV3, EWSR1, EYA3, F8, FADS2, FARP1, FAT1, FAT3, FAT4, FBXO24, FILIP1, FLNB, FLOT1, FMR1, FOXJ2, GABRB2, GAS6, GK, GLIS3, GNE, GRIA3, GRIK2, GRIPAP1, GTF2H4, HDAC6, HECW1, HELLS, HHAT, HHIP, HIPK1, HK1, HLA-DMB, HLA-DOA, HNRNPL, HSPA4L, HSPB8, IDH3B, IGF2BP2, IL16, INF2, INO80D, INPP5A, ITPR1, ITPRID2, ITSN1, KANK2, KIAA1328, KIF13B, KIF24, KIF26B, L2HGDH, LARP4B, LATS2, LEKR1, LETM2, LMTK1, LMTK2, LRFN1, LRIG3, MACF1, MAGEL2, MAML1, MAML3, MAP3K3, MAPK8, MARK2, MCF2, MCF2L, MID2, MPHOSPH9, MRS2, MTHFR, MYBBP1A, MYCBP2, MYH11, MYH14, MYO10, MYO18A, MYO5A, MYO9A, MYT1, N4BP2L2, NAV3, NCKAP5, NCOR1, NEB, NEDD1, NEDD4, NEURL4, NGDN, NGEF, NHS, NLGN3, NLRP1, NOTCH1, NOTCH3, NRXN3, NSUN5, NWD1, OBSCN, OGA, OGT, OTUD4, PADI2, PARP14, PARP2, PARVB, PCBP4, PCDH19, PCDHGC3, PCF11, PCLO, PCMTD1, PDE2A, PDE4DIP, PDHA1, PDLIM7, PDXDC1, PHF20L1, PHF21A, PIAS3, PIK3R1, PLCG2, PLCH1, PLEKHA1, PLIN4, PNMA3, POC5, PRCP, PREX1, PTPRD, PTPRF, PTPRK, QKI, R3HDM2, RAB34, RAP1GAP2, RAPGEF6, RARG, RBMS3, RBP1, REPS1, REPS2, RFX4, RGPD3, RIN2, RNPEP, RTEL1, RUSC1, RYR2, SBF1, SCMH1, SCN1A, SCN2A, SCYL3, SDHC, SEC14L1, SETD2, SEZ6, SEZ6L2, SH2D3C, SH3GL3, SIM2, SIPA1L2, SLC38A6, SLC9A1, SLIT3, SMAD3, SMAD9, SMCHD1, SNED1, SP100, SPAG8, SPTB, SPTBN4, SYNE2, SYNJ1, SYNM, TACC2, TBC1D9, TBX15, TBXAS1, TCF7L2, TDRD3, TEAD1, TESK2, TEX14, TGFBR2, TIAM2, TP53, TPM1, TRANK1, TSC1, TTC12, TTYH3, UAP1, UBN2, USH2A, USP24, USP35, USP36, UTRN, VAV2, VPS13C, VSIG4, WDR1, WDR33, WNK2, ZDBF2, ZNF256, ZNF41, ZNF451, ZNF567, ZNF667

Column: mmc6.xlsx-oligoastrocytoma-Unnamed_1
Genes (200): AAK1, ABCE1, ABL1, ABLIM1, ACTA1, ACTB, ACTC1, ACTG1, ACTN4, ACTR2, ACTR3, ACTR3B, ADD1, AFAP1, AHNAK, ANLN, ANXA2, AP1B1, AP2A1, AP2A2, AP2B1, AP2M1, ARHGAP11A, ARHGAP21, ARPC1B, ARPC2, ARPC3, ARPC4, ARPC5, ARPC5L, ARRB1, ARRB2, ATP5F1A, BASP1, BMP2K, CAD, CALM1, CALM2, CALM3, CAPZA1, CAPZA2, CAPZB, CBL, CCDC8, CD4, CD44, CDC42, CDC5L, CDK2, CEP162, CFL1, CFL2, CLIC1, CLINT1, CLTA, CLTB, CLTC, CORO1B, CORO1C, CORO2A, CPM, CRK, CSE1L, CUL1, CUL7, CYBRD1, DAB2, DAPK1, DAPK3, DBN1, DDX1, DDX17, DDX3X, DST, DSTN, EPN1, EPS15, ERRFI1, ESR1, FASN, FBXO25, FCHO2, FLII, FLNA, FN1, FUS, GABARAPL1, GAK, GAPDH, GRB2, GSN, GTSE1, HIP1R, HNRNPA1, HNRNPA2B1, HNRNPA3, HNRNPD, HNRNPF, HNRNPH1, HNRNPK, HSPA5, HSPA8, HSPA9, ILF3, INPPL1, IQGAP1, ITGA4, KRT14, LIMA1, LIMCH1, LMO7, LRRFIP2, LRRK1, LRRK2, LUZP1, MAP1LC3A, MAP1LC3B, MAPRE1, MATR3, MCM2, MCM5, MPRIP, MYH10, MYH9, MYL12A, MYL12B, MYL6, MYL6B, MYO1B, MYO1C, MYO1E, MYO5B, MYO5C, MYO6, NEXN, NONO, NTRK1, NUCLEOLIN, NUMB, OBSL1, PAN2, PHGDH, PICALM, PIK3C2A, PLEC, PLEKHG3, PPP1CA, PPP1CB, PPP1CC, PPP1R12A, PPP1R12B, PPP1R18, PPP1R9B, PPP2R2B, PRDX1, PTBP1, PTEN, RAI14, RIPK3, RPA1, RPA2, RPA3, RPL18, RPL22, RPL7, RPLP0, RPS19, RPS27A, RPS3A, RPS9, SEC16A, SFPQ, SHC1, SIPA1, SORBS2, SP1, SPECC1, SPTAN1, SPTBN1, SPTBN2, SSH2, STAU1, STON2, SVIL, SYNPO, TMOD1, TMOD3, TPM2, TPM3, TPM4, TPRN, TUBA1C, TUBB, TUBB4B, TWF1, UBASH3B, VCAM1, VCL, YWHAE, YWHAQ

Column: mmc6.xlsx-oligodendroglioma-List_of_disease_module_genes_in_oligodendroglioma_of_LGG
Genes (378): ABCA1, ABCC10, ABCC9, ABI3BP, ABLIM1, ACACB, ACSS1, ADAM11, ADAMTSL4, ADARB1, AFAP1L2, AGAP2, AGL, AHI1, AKAP13, AKAP3, AMOT, ANK1, ANK3, ANTXR1, ARHGAP25, ARHGAP4, ARHGEF10L, ARID1B, ARMC9, ATF7IP, ATP13A1, ATP2B2, ATP2B3, ATP7A, ATP8B2, ATXN2L, BICD2, BLTP1, BNIP2, BPTF, BRD8, BRF1, BRSK2, BTG3, BTN2A1, CACNA1E, CACNA1G, CADM1, CADPS2, CAMK1D, CAMK2D, CBLB, CCDC15, CCDC22, CD163, CDC14B, CDH23, CDK16, CECR2, CEP97, CHEK2, CHST15, CIC, CIZ1, CLK4, CMYA5, CNTLN, CNTN1, COBL, COL3A1, COL4A1, COL4A5, COL4A6, CPS1, CRTC1, CRY2, CTNNA2, CUL4A, CUL7, DCC, DCHS2, DCLK2, DDIT3, DDR2, DDX11, DDX17, DENND1B, DIDO1, DIP2A, DLG2, DLG3, DMPK, DNAH1, DNAH10, DNAJC21, DNAJC6, DNMT3A, DOT1L, DPP10, DUSP5, ECE1, ECM1, EDA, EDEM2, EGFR, EIF2B4, EML5, ENPP2, EPB41L3, EPHA4, EPHA7, ERCC1, ESR2, F8, FAM124B, FAT4, FBRS, FBXL18, FBXO36, FGD3, FGD5, FGFRL1, FILIP1, FLNB, FLYWCH1, FNBP1, FOXD4, FRY, FUBP1, FUT8, GFAP, GLIS3, GPM6B, GRB10, GRIA3, GRIPAP1, GRM1, HARS1, HCK, HCLS1, HDAC6, HEPH, HERC1, HERC3, HK1, HK3, HPS1, HSPA4L, IDH2, IFRD2, IL18, INO80B, INPP4B, INTS3, ITPR1, ITPR2, ITPRIPL1, ITSN1, JAG1, JAK3, JMJD1C, KALRN, KCNAB2, KCNQ2, KDM4C, KIAA1549, KIF20B, KIF24, KIF26B, KLC1, KLHL13, KLHL5, KNDC1, KSR2, LAMP2, LATS2, LIG3, LMF2, LMLN, LMO7, LMTK3, LRIG3, LRP3, LRRCC1, LRRK1, LRRTM4, LTBP4, MAGEE1, MAGI3, MAML3, MAP2K3, MAP3K13, MAP3K4, MAPK12, MAPK8IP3, MARK2, MAST2, MAST3, MATN2, MAX, MBD1, MED12L, MED23, MED24, MICAL1, MINK1, MPHOSPH8, MTFMT, MYBBP1A, MYH11, MYO5A, MYO7B, MYO9A, MYOF, MYT1, NAIP, NAV3, NCOA6, NCOR1, NEB, NHEJ1, NISCH, NLGN3, NLRP1, NOP2, NOS1AP, NOTCH1, NOTCH3, NPAS3, NRP2, NT5DC2, NTNG1, NUAK1, NWD1, OBSCN, OGT, OLFML2A, OSBP2, OTOF, OTUD4, OTUD5, OVGP1, PADI2, PARVB, PCDH7, PCDHA7, PCDHGC5, PCLO, PCSK6, PDE2A, PDGFA, PDHA1, PDZRN3, PDZRN4, PEA15, PGF, PHGDH, PHRF1, PI4KA, PIK3CA, PIK3R1, PLCB1, PLCB2, PLCB4, PLCH1, PLEKHG5, PLIN4, PLXND1, PNKP, PNMA3, PPFIA4, PPHLN1, PPM1L, PRKAA1, PRKCG, PRKD1, PRPF39, PRR12, PSD3, PSMD5, PTK2B, PTPRJ, PTPRK, PTPRU, RAF1, RALGAPA2, RALGDS, RALYL, RAPGEF6, RASA1, RASIP1, RBM26, RBM47, RBPJ, RENBP, REPS1, REPS2, RFX3, RGPD3, RHBDF1, RIC3, ROBO1, RPF2, RPS6KA4, RUFY2, RUNX2, RYR2, SAMSN1, SBF1, SCN2A, SCN8A, SCYL3, SDK2, SDR39U1, SEC14L1, SEC23A, SETD2, SEZ6L2, SH3BP5L, SH3KBP1, SHANK1, SHPRH, SLC22A5, SLC25A39, SLC39A13, SLC44A3, SLC4A8, SMARCD2, SNRNP40, SNX18, SPHKAP, SPTBN2, ST6GAL2, SVEP1, SYBU, SYK, SYNE1, SYNJ1, TANC2, TCOF1, TEAD1, TET2, TEX14, TIAM1, TLR1, TMEM120B, TMEM216, TNFRSF11B, TNRC6C, TNXB, TP53, TP53BP1, TRIM9, TRIO, TTYH3, TXNDC11, UBE4B, ULK2, UNC13A, UNC13B, UPF1, USH2A, USP24, VAV1, VDAC2, VPS13A, VPS13C, VWF, ZCCHC12, ZDHHC11, ZFHX4, ZMYM6, ZNF182, ZNF217, ZNF318, ZNF618, ZNF638, ZNF688, ZNF706, ZNF717, ZNF91, ZSCAN18

Column: mmc6.xlsx-oligodendroglioma-Unnamed_1
Genes (200): ABL1, ABL2, ADAM15, AFDN, AKT1, ALK, AR, ARAF, ARHGAP17, ARHGAP32, ARHGEF2, ARHGEF7, ASAP1, ASAP2, AXL, BAIAP2, BCAR1, BCR, BLNK, BRAF, BTK, CAMK4, CBL, CD22, CD247, CD2AP, CD44, CD5, CDC25C, CDC37, CDC42, CGN, CRK, CRKL, CSF1R, CSF2RB, CSF3R, CSK, CTNNB1, CTTN, DLGAP1, DOK1, DTL, EPHA2, EPHB1, EPHB2, EPOR, ERBB2, ERBB3, ERBB4, ERRFI1, FER, FES, FGFR1, FGFR2, FGR, FLT1, FLT3, FRK, FRS2, FRS3, FYB1, FYN, GAB1, GAB2, GAB3, GHR, GRB14, GRB2, GRB7, GRIN2A, GSN, HDAC7, HRAS, HSH2D, HSP90AA1, HSP90AB1, IGF1R, IL6ST, INPP5D, INPPL1, INSR, IQGAP1, IRS1, IRS2, JAK1, JAK2, KDR, KHDRBS1, KIAA0930, KIF23, KIT, LAT, LCP2, LRIG1, LTK, LYN, MAP2K1, MAP3K2, MAP3K5, MAP4K1, MAPK1, MAPK3, MAPK7, MARK1, MATK, MET, MST1R, MUC1, NADK, NCK1, NCK2, NCKIPSD, NEDD4, NEDD9, NPHS1, NTRK2, NTRK3, OLIG1, PACSIN3, PAG1, PAK1, PDGFRA, PDGFRB, PDPK1, PIK3C2B, PIK3CB, PIK3R3, PLCG1, PLCG2, PRKCD, PRKCQ, PRKCZ, PTK2, PTK6, PTPN1, PTPN11, PTPN12, PTPN22, PTPN3, PTPN6, PTPRB, PTPRG, PTPRO, PXN, RAB11FIP2, RAC1, RAPGEF1, RET, RHBDL1, SFN, SH2B1, SH2B2, SH2D3C, SH3BP2, SHB, SHC1, SHC2, SHC3, SKAP2, SLA, SLA2, SOCS1, SOCS2, SOCS3, SOCS6, SORBS1, SORBS2, SOS1, SOS2, SPRY1, SRC, STAT3, STAT5A, STAT5B, TEK, TGFBR2, TIE1, TNK1, TNK2, TNS1, TNS3, TYK2, UBASH3B, USP8, VAV2, VAV3, WAS, WASL, WIPF1, WWTR1, YAP1, YES1, YWHAB, YWHAE, YWHAG, YWHAH, YWHAQ, YWHAZ, ZAP70

Column: mmc6.xlsx-Classical-List_of_disease_module_genes_in_classical_of_GBM
Genes (372): ABCA3, ABCC10, ABCC4, ABCC9, ABCG1, ABI3, ABLIM3, ACAD8, ACE, ACTN1, ADISSP, AHNAK2, AKAP9, ANK1, ANK2, ANKAR, ANKRD35, ANKS6, ARHGAP21, ARHGAP6, ARHGEF11, ARID4A, ARID4B, ARL6, ATAD3B, ATP13A2, ATP2B2, ATR, ATXN2L, BASP1, BCORL1, BLTP3A, BNC2, BPTF, BRD10, BRD8, BRD9, C1S, CA11, CACNA1C, CACNA1D, CADPS, CAMKK1, CAND2, CANT1, CARD16, CARD6, CC2D1B, CCDC157, CCDC68, CCDC8, CD163, CD209, CD36, CD53, CD93, CDAN1, CDC42BPB, CDK5RAP2, CDYL2, CEP97, CHTF18, CILP, CKB, CLEC1A, CLIC5, CNKSR2, CNNM2, CNTN4, COL1A2, COL3A1, COL4A1, COL5A1, COL6A2, COL6A3, COLQ, CPLANE1, CRTC1, CSMD1, CYP27B1, CYREN, DCLK2, DENND1B, DENND2C, DEPDC5, DGKD, DGKZ, DLG1, DLL1, DNA2, DNAH9, DNMT3B, DOCK10, DOCK5, DOCK8, DST, DTNB, DTX4, EDIL3, EGFR, EHMT1, EIF1AX, ELMO1, EMILIN1, ENG, ENO2, ENPP2, EP400, EPB41, EPB41L3, EPHB2, ERC1, ERN1, ESRRG, EXOSC9, FAM124B, FARP1, FAT3, FBXL18, FBXO38, FBXO41, FGF14, FKBP8, FKBP9, FLNA, FNIP2, FOXJ2, FRY, FUT1, FZD9, GABBR2, GAS7, GBP1, GLS, GLT8D2, GPR85, GRIA3, GRIK3, GRM3, GSDMB, GTSE1, HCK, HDAC6, HEY2, HHIP, HUWE1, IDE, IFITM1, IFT172, INO80C, INPP5J, INTS10, IQCH, IQSEC1, ITGAX, ITM2C, ITPR1, ITSN1, JAG1, JAKMIP1, JMJD1C, JMJD6, KCNH2, KCNQ1, KIDINS220, KIF17, KIF1A, KIF20B, KIF26B, KIF5C, KLF10, KLHL4, KRT18, LAMA1, LAMP2, LLGL2, LRIG1, LRP2, LTBP1, MACF1, MAML1, MAP3K13, MAP3K6, MAP3K7, MAPKBP1, MDC1, MECOM, MEF2D, MEGF11, MGMT, MIB2, MITF, MTMR3, MTUS1, MTX3, MYH11, MYH14, MYLK, MYO10, MYO18A, MYO1B, MYSM1, NAALAD2, NAIP, NAV3, NCOR1, NEURL4, NF1, NFATC1, NHS, NLRP3, NPM1, NPTX2, NR2C1, NR4A1, NRF1, NRP1, NSD1, NUP153, OBSCN, ODAD1, OSMR, OTUD4, P4HTM, PALM, PAWR, PCDH15, PCDH7, PCDHGA12, PCDHGB2, PCID2, PCLO, PCMTD1, PDE1A, PDE3B, PDHA1, PEX5L, PHRF1, PIAS3, PIF1, PIK3CA, PIK3R5, PISD, PKD2, PLCB2, PLCH1, PLEKHA5, PLEKHG5, PLEKHM2, PLEKHO1, PNPLA7, POGLUT3, POLD4, POLR2A, PRPF3, PRPF40B, PSD, PTCH1, PTK6, PTPRD, PTPRM, PTPRZ1, RAB11FIP1, RADIL, RALGAPA1, RALGAPA2, RANBP10, RASA1, RASSF2, RBBP8, RBM47, RBMS3, RFX4, RFX7, RGPD3, RHBDD2, RHBDF2, RHBDL1, RIMBP2, RNF32, RNF38, RNFT2, RPS6KA3, RTN2, RTTN, SAMD9, SCN3A, SERPINA1, SETD2, SFI1, SFRP1, SGSM1, SHPRH, SIGLEC10, SIPA1L2, SLC12A4, SLC16A5, SLC19A1, SLK, SMG7, SMTN, SNRK, SOX6, SP110, SPEG, SPRY3, SPTAN1, SRF, SRRM2, ST3GAL6, STEAP2, STRN3, STX7, SUCLG2, SV2B, SYBU, SYN3, SYNE1, SYP, TAF4B, TBC1D8, TBKBP1, TCF3, TEAD1, TEF, THBS1, TIAM2, TLR4, TNRC6C, TNS1, TP53, TPX2, TRANK1, TRIM38, TRO, TSHZ3, TSPAN9, TSSK4, TTN, TUSC3, TYSND1, UBFD1, UBR4, UCKL1, ULK2, UNC5A, UNKL, VAV1, VPS13B, VPS53, VPS8, VWF, WDR27, WDR90, WNK2, XK, YEATS2, YOD1, ZAP70, ZCCHC14, ZDHHC11, ZFP82, ZIC4, ZNF182, ZNF274, ZNF407, ZNF419, ZNF618, ZNF638, ZNF829, ZNF875, ZNF91

Column: mmc6.xlsx-Mesenchymal-List_of_disease_module_genes_in_mesenchymal_of_GBM
Genes (475): AASDH, ABCB8, ABCC4, ABCC9, ABI3BP, ABTB1, ACTN1, ACVRL1, ADAM12, ADAM22, ADAP1, ADD1, ADD2, AGAP2, AHNAK2, AIF1, AKR1C2, ALDH1A1, ALDH1L2, ALPK1, ALPK3, AMPH, ANK1, ANK2, ANKRD36, ANKS1B, AP3D1, APBA1, APBB1, ARHGAP25, ARHGEF7, ARID1B, ARIH1, ASXL1, ATF7IP, ATM, ATP11B, ATP13A2, ATP2A3, ATP8A1, ATRX, AXL, B3GNT2, B4GALNT3, BARD1, BAZ2A, BFSP1, BLTP1, BRCA1, BRD4, BRSK1, BRWD1, BSN, BTK, BTN3A2, CACNA1D, CACNA1E, CACNA1G, CACNB3, CADM2, CADPS, CADPS2, CALCOCO1, CAND2, CASKIN1, CASS4, CCDC138, CCDC22, CCHCR1, CD163, CD36, CD37, CD8A, CD99L2, CDH23, CDH5, CDYL2, CELF4, CENPF, CEP350, CHD8, CHGB, CHN2, CIT, CKAP5, CLASP1, CLCN6, CLIC5, CLIP1, CMBL, CNN2, CNTLN, CNTN1, COBL, COL11A1, COL12A1, COL1A1, COL4A5, COL6A2, COL6A3, CPS1, CPT1A, CRLF1, CRTAC1, CSF2RB, CSMD2, CTBP2, CTTN, CX3CR1, DAB2IP, DCHS2, DCX, DDX11, DDX17, DDX60, DGKI, DHX30, DHX34, DICER1, DIP2A, DLG4, DNAAF9, DNAH1, DNAH10, DNAH7, DNAJC6, DOCK10, DOCK2, DOCK8, DSC2, DST, DSTYK, EBF1, EGFLAM, EGFR, EHMT2, EIF3L, ELMO1, EML2, EML5, ENO3, EP400, EPB41L3, EPC1, EPHB1, ERCC1, ERCC6L, ESR1, ETV5, F13A1, F8, FAM13A, FAM13B, FAT4, FBLIM1, FBXL19, FBXO22, FBXO31, FGD2, FGD3, FGD5, FGFR3, FKBP10, FKBP9, FLI1, FLNA, FLNB, FLT4, FN1, FOSB, FSTL1, FXR2, GABRB2, GABRB3, GAK, GCK, GIGYF2, GIMAP5, GLS, GOLGA3, GPR17, GPRASP2, GRAMD1B, GRB10, GRIA2, GRM3, HCK, HCLS1, HEATR3, HERC1, HERC2, HLA-DOA, HMCN1, HSPG2, HUWE1, HYI, ICAM1, IDUA, IFI16, IL1R1, INPP5A, ISCU, ISLR, ITGA4, ITGAX, ITGB2, ITGB4, ITPR1, ITSN1, JAG1, KALRN, KCTD7, KDM2B, KIAA1549, KIAA1958, KIF13A, KIF1A, KIF21A, KIF7, KIT, KLF7, KLHL13, KLHL4, KRAS, LAIR1, LAMC3, LARP1B, LAS1L, LCAT, LMO7, LMTK1, LONRF3, LRIG1, LRP1B, LRP3, LRP5, LRP8, LRRK1, LSM14B, LYST, LZTR1, MADD, MAG, MAGEE1, MAML3, MAP3K6, MAP3K9, MAPKBP1, MAST1, MATN2, MATR3, MBD1, MCM2, MDC1, MECOM, MGAT5B, MIA3, MPDZ, MS4A7, MTA3, MTMR1, MUC20, MUS81, MYCN, MYOM1, MYOM2, MYSM1, NADSYN1, NALCN, NAPB, NBEAL2, NCAN, NCAPH2, NCKAP1L, NCKIPSD, NEB, NF1, NFX1, NHLRC2, NIPBL, NOL9, NOP56, NPRL2, NRF1, NRXN1, NTNG2, NTRK3, NYNRIN, OBSCN, ODF2, ODF2L, OGG1, OGT, OLFML2A, OLIG2, OTUD5, P4HTM, PACS1, PAN3, PAQR3, PARP12, PASK, PCBP3, PCDH18, PCDH19, PCDHGA4, PCLO, PDE3A, PDE4DIP, PDP2, PDZRN3, PEG3, PHF12, PHF20, PHF8, PHLDB2, PHRF1, PIAS1, PID1, PIK3C2B, PIK3CA, PIP5K1B, PLAG1, PLB1, PLCB1, PLCG2, PLD2, PLEC, PLEKHG2, PLXNB3, PNPLA7, POLRMT, PPFIA2, PPM1L, PPP2R1B, PRDM15, PREX1, PREX2, PRKX, PRMT2IP, PRP4K, PRR12, PRR16, PSD3, PSD4, PTEN, PTK2B, PTPN6, PTPRB, PTPRD, PTPRU, PTPRZ1, PUM1, PYGB, QTMAN, RAB11FIP2, RAI1, RAPGEF6, RBM47, RC3H2, RELN, REPS2, REV3L, RGPD3, RGS4, RGS9, RHBDL3, RIBC1, RIMBP2, RIN3, RPGR, RPS6KA5, RREB1, RUFY3, SCNN1D, SEC16A, SECISBP2L, SERPINA1, SERPINE1, SETBP1, SETD2, SEZ6L2, SHANK3, SIPA1L1, SIPA1L2, SIRT5, SKAP2, SLC12A5, SLC22A5, SLC4A10, SLC4A2, SLCO2B1, SLMAP, SMAD3, SMARCA4, SMG5, SNAP25, SNX14, SOAT1, SOCS5, SOX6, SPATS2L, SPRY4, SPSB1, SPTBN1, SPTBN4, SRGAP3, SSH1, STAMBPL1, STXBP5L, SVEP1, SYNE1, SYNE2, SYTL4, TBC1D8, TBC1D9, TDP2, TEK, TES, TNKS, TP53, TPRN, TRAK1, TRIM5, TRPC1, TRPC3, TRPC4, TRPS1, TRRAP, TTC17, TTF2, TTN, TYRO3, UBE2O, UBE3B, UBE4B, UBR4, UGGT2, UNC13B, UNC13D, UNC5A, UNKL, USP11, USP35, USP42, USP45, USP49, USP6, UVRAG, VPS13A, WDR47, WNK2, WNK3, XK, YY1AP1, ZBTB37, ZC3H13, ZCCHC12, ZDBF2, ZFC3H1, ZFHX3, ZFHX4, ZIC3, ZIC4, ZNF248, ZNF318, ZNF391, ZNF445, ZNF483, ZNF496, ZNF625, ZNF667, ZNF688, ZNF875, ZSCAN29

Column: mmc6.xlsx-Mesenchymal-Unnamed_1
Genes (200): AAK1, ABLIM1, ACTA1, ACTB, ACTC1, ACTG1, ACTN4, ACTR2, ACTR3, AFAP1, AHNAK, ANLN, ANXA2, AP1B1, AP1G1, AP2A1, AP2A2, AP2B1, AP2M1, AP2S1, ARHGAP11A, ARHGAP21, ARPC1B, ARPC2, ARPC3, ARPC4, ARPC5, ARPC5L, ARRB1, ARRB2, BASP1, BMP2K, CALM1, CALM2, CALM3, CAPZA1, CAPZA2, CAPZB, CBL, CCDC8, CD81, CDC42, CDK2, CEP250, CFL1, CFL2, CGN, CLINT1, CLTA, CLTB, CLTC, COL17A1, CORO1B, CORO1C, CORO2A, CPM, CUL1, CUL7, CYBRD1, DAB2, DAPK1, DAPK3, DBN1, DDX3X, DDX5, DSTN, EIF4A3, EPS15, ESR2, FCHO2, FLII, GRB2, GSN, GTSE1, HIP1R, HNRNPA2B1, HNRNPH1, HNRNPU, HTR2C, IGSF8, INF2, IQGAP1, ITPR3, ITPRID2, LIMA1, LRRFIP2, LRRK2, LUZP1, LYN, MAP3K14, MAP3K3, MAPRE1, MPRIP, MYH10, MYH11, MYH9, MYL12A, MYL12B, MYL6, MYL6B, MYO18A, MYO1B, MYO1C, MYO1E, MYO5A, MYO5B, MYO5C, MYO6, NECAP2, NEXN, NOM1, NPM1, NUCLEOLIN, NUMB, OBSL1, PAN2, PDLIM7, PICALM, PIK3C2A, PLEKHG3, PPP1CA, PPP1CB, PPP1CC, PPP1R12A, PPP1R18, PPP1R9B, RAC1, RAI14, RCC2, RIPK3, RPA1, RPA2, RPA3, RPL10, RPL10A, RPL11, RPL12, RPL13A, RPL15, RPL17, RPL18, RPL19, RPL21, RPL22, RPL23A, RPL27A, RPL3, RPL4, RPL5, RPL7, RPL7A, RPL8, RPL9, RPLP0, RPS12, RPS13, RPS14, RPS16, RPS18, RPS19, RPS2, RPS23, RPS24, RPS3, RPS3A, RPS4X, RPS5, RPS6, RPS7, RPS8, RPS9, SHC1, SIPA1, SIRT7, SORBS2, SP1, SPECC1, SPTAN1, SPTBN2, SSH2, STAU1, STON2, SVIL, SYNJ1, SYNPO, TARDBP, TMOD1, TMOD3, TPM1, TPM2, TPM3, TPM4, TUBB, TWF1, UBL4A, VCAM1, WAS, WDR1, WDR18, YWHAQ

Column: mmc6.xlsx-Proneural-List_of_disease_module_genes_in_proneural_of_GBM
Genes (374): ABL2, ACE, ACIN1, ADAM22, ADAMTS9, ADCY5, AGAP2, AHNAK, AKAP11, AKAP6, AKAP9, ALDH1A2, AMPD2, ANKRD26, APBB1, ARID1B, ARMC5, ARMC8, ARSG, ATF7, ATF7IP, ATM, ATP2B2, ATP7A, ATRX, ATXN2, ATXN7, AVL9, B4GALNT3, BAIAP3, BCL11A, BCL6B, BCORL1, BIN1, BIN2, BLTP3A, BPTF, BRCA2, BRIP1, BTBD3, C1QTNF6, C3, CACNA1A, CACNA1C, CACNA1E, CACNB3, CAMK1D, CASP1, CBFA2T2, CCDC120, CCNE2, CD163, CD209, CDH23, CDKN1A, CELSR1, CEP170, CEP350, CHD7, CHD8, CHD9, CHEK1, CHEK2, CHM, CHN2, CITED1, CLASP2, CLOCK, CLSTN3, CLYBL, COL11A1, COL1A2, COL3A1, COL6A3, CPS1, CPSF6, CRELD1, CRTAC1, CRTC2, CTHRC1, CX3CR1, CXCL12, CYP46A1, DAB2IP, DAPK1, DDX11, DENND2C, DIS3, DMD, DNAH1, DNAH9, DNAJC4, DOCK3, DOCK8, DPYD, DSP, DST, DYNC1I1, DZIP1L, ECE2, EGFR, ELK3, ELMO2, ELOVL7, EML2, EML5, ENG, EP400, EXPH5, FAT3, FBXO31, FCHO2, FGFR4, FLNA, FLNB, FOXJ2, FOXN3, FOXO1, FREM2, FRMD6, FUS, GAD1, GAL3ST4, GALNT13, GIGYF2, GOLGA3, GON4L, GPRASP3, GREB1, GRIPAP1, GTF3C1, HCK, HERC1, HFE, HLA-DMB, HLA-DOA, HMOX1, HSPG2, HUWE1, IDH1, IFT172, IFT38, IGHMBP2, IL15RA, IL16, INO80B, INPP5J, ISLR, ITGB4, ITGB8, ITSN1, ITSN2, JAG1, JAK3, JMY, KCTD7, KDM5C, KDM6A, KDM6B, KIAA0232, KIDINS220, KIF15, KIF5C, KIT, KPNA2, LAS1L, LGR6, LIMK2, LLGL2, LMO7, LRP11, LRRK1, LTBP1, MACF1, MAGI1, MAP2K3, MAP4K2, MAPKBP1, MAST4, MDM4, MED12L, MLH3, MON1B, MPP7, MTCP1, MTHFD1L, MTHFR, MTSS1, MUTYH, MYBBP1A, MYCBP2, MYH11, MYLK4, MYO18A, MYO1B, MYO9A, NAAA, NALCN, NAP1L2, NBEA, NCALD, NCKAP5, NCOA1, NDRG1, NDUFV2, NEB, NEDD1, NEDD4L, NELL2, NEU4, NFATC4, NICN1, NLRC5, NOTCH3, NPAS3, NPR2, NR2C1, NSUN5, OBSCN, ODF2L, OSBP2, OTUD4, P4HTM, PARG, PC, PCBP3, PCCA, PCDH15, PCDH19, PCDH7, PCLO, PDE3A, PDE4B, PDE4DIP, PDGFRA, PDGFRB, PEG3, PFKM, PGLS, PHF12, PIK3CA, PLB1, PLCG2, PLEC, PLEKHG1, PLEKHG2, PLXNB2, PLXNB3, POLE2, POPDC2, PPFIA4, PPFIBP1, PPIC, PPL, PPP4R2, PSMB8, PTCD2, PTEN, PTPRB, PTPRC, R3HDM2, RABGEF1, RALGDS, RB1CC1, RBBP6, RBMS3, REEP6, RELN, RGS12, RIF1, RILP, RNF111, ROCK2, RPN2, RUFY2, RYR3, SAMSN1, SBF1, SCAMP5, SCYL1, SDC2, SECISBP2L, SEL1L3, SF1, SGK1, SGSH, SH2D3C, SKP2, SLC12A2, SLC44A3, SMARCD2, SMG1, SNTB1, SNX18, SNX7, SOX4, SPOCK3, SPTBN1, SRPK1, SRPK3, SRRM1, SSR2, ST6GAL2, STAB1, STXBP1, STXBP5, SUPT6H, SURF4, SYNE1, SYT13, TAF1, TAL1, TBC1D8, TBXAS1, TEAD1, TET3, THOC2, TIAM2, TLE4, TMTC1, TNK2, TNRC18, TNXB, TP53, TPD52, TRAF2, TRAK1, TRIM13, TRIM33, TRIP10, TRPS1, TRRAP, TSC2, TTLL7, TTN, TUBA4A, TYK2, UBR4, UGGT2, UNC13A, UPF1, URGCP, USP35, USP6, UTRN, VAMP5, VARS2, VAV2, VPS8, VWF, WDR1, WDR90, WIPF1, WNK2, YY1AP1, ZBTB4, ZBTB44, ZC3H11A, ZDBF2, ZDHHC8, ZIC1, ZNF142, ZNF181, ZNF23, ZNF233, ZNF407, ZNF496, ZNF544, ZNF57, ZNF609, ZNF618, ZNF638, ZNF646, ZSCAN18
